Paper: PMC6896396
Gene lists read by software from the paper's tables and supplementary files (Rummagene). Names were converted to human gene symbols, whatever the organism studied; row order is not kept.

Column: mmr-21-01-0061.nxml--Gene
Caption: was quantified by 2−∆∆Cq method (31). Oligonucleotide primers used for RT-qPCR are presented in **Table I**  Primer sequences for reverse transcription-quantitative PCRRUNX2ALPCOL1A1BSPBMP2OSXOPNOCNβ-actin
Genes (6): SPP1, RUNX2, IBSP, BGLAP, BMP2, COL1A1
